Paper: PMC8010262
Source: Rummagene, which extracts columns of genes from supplementary tables. Genes are given as human symbols even where the study used another organism, and not in the table's order.

Column: Table_1.DOCX-0-GAPDH
Caption: obtain the copy number of the target gene in the test specimen. PCR primers (**Supplementary Table 1**)  Click here for additional data file
Genes (14): CYP51A1, DHCR24, DHCR7, EBP, FDPS, GGPS1, HMGCR, LDLRAP1, LSS, MET, MVD, MVK, SREBF2, TM7SF2
